Gene lists read by software from the paper's tables and supplementary files (Rummagene). Names were converted to human gene symbols, whatever the organism studied; row order is not kept.

Genes (20): EBF3 COX20 TMEM94 TIMM50 COG4 VARS1 KMT2B AFG3L2 AARS1 ADA2 WARS1 NT5E UBTF TWIST2 CCDC47 NRAS CAD IFIH1 STIM1 TRAF7
Column: v1.xml-TABLE_1-Gene

Paper: PMC12169816
